Paper: PMC7782705
Source: Rummagene, which extracts columns of genes from supplementary tables. Genes are given as human symbols even where the study used another organism, and not in the table's order.

Column: 41514_2020_52_MOESM3_ESM.xlsx-DGE_FLI-Genes
Caption: and 31 DEGs shared between ROSMAP and MSBB FL (frontal lobe intersection—FLI) (Supplementary Table **2**)  Supplementary table 2
Genes (29): ADAMTSL1, ADCYAP1, ADRA1D, CBLN4, CRH, CXCL9, CYTL1, FOXD1, FOXJ1, FREM3, FREY1, FRMPD2, GFAP, HSD11B2, ITPKB, KLHL14, KRT5, LTF, MCHR2, PRTN3, SELE, SERPINA5, SI, SLC6A12, SOWAHB, SST, TMPRSS5, VGF, ZCCHC12

Column: 41514_2020_52_MOESM3_ESM.xlsx-DGE_TLI-Genes
Caption: and 31 DEGs shared between ROSMAP and MSBB FL (frontal lobe intersection—FLI) (Supplementary Table **2**)  Supplementary table 2
Genes (677): A2ML1, ABCA1, ABCA2, ACSL5, ADAM12, ADAM33, ADAMTS1, ADAMTS20, ADCYAP1, ADGRF5, ADGRL4, ADH1B, ADTRP, AEBP1, AFAP1L1, AGER, AGTR1, AHNAK, AIF1, AIF1L, AKR1C3, AMOT, AMY2A, ANGPT1, ANGPT2, ANO2, ANO6, ANP32B, ANTXR1, ANTXR2, ANXA1, ANXA2, ANXA3, APLN, APLNR, APOB, APOL1, APOLD1, AQP4, ARHGAP31, ARHGAP42, ARHGEF26, ARHGEF5, ARHGEF6, ATOH7, ATP12A, B2M, B4GALT1, BCL6, BEND7, BEX5, BHLHE22, BMERB1, BMP5, BMP6, BNC2, BSCL2, BTK, C15orf61, C19orf33, C19orf38, C1QTNF5, C1R, C1S, C1orf87, C2orf80, C3, C4A, C6, C6orf136, C7, CA2, CALB1, CALD1, CALY, CAPN2, CARD6, CASP12, CASP4, CASP7, CAVIN2, CCDC102A, CCDC152, CCDC154, CCDC184, CCN2, CCR2, CD109, CD302, CD34, CD44, CD48, CD58, CD72, CDA, CDC14A, CDC42EP4, CDC50B, CDH23, CDK2, CDKN1C, CDKN2B, CES1, CFAP144, CFAP45, CFAP47, CFH, CFI, CGNL1, CHADL, CHDH, CHST6, CIMAP1B, CLEC10A, CLEC2L, CLEC5A, CLIC1, CNN3, COL14A1, COL1A2, COL25A1, COL4A6, COL6A2, COL6A3, CORO6, CORT, CPLX1, CPNE7, CRB2, CRH, CSF1, CSRP1, CXCL5, CXCR2, CXCR4, CXCR6, CYBRD1, CYP1B1, CYP21A2, CYP2E1, CYP39A1, CYP4F12, CYTIP, CYYR1, DAAM2, DCN, DDAH2, DDIT4L, DDR1, DDR2, DHDH, DHRS11, DLEC1, DLGAP5, DLK2, DLX1, DNAI2, DNAI3, DNAJC5G, DPEP1, DPYSL3, DSC3, DSP, DTNA, DUSP1, ECM2, EDA2R, EGFL8, EGFLAM, EGFR, EID2B, ELF1, EMCN, EMP1, EMP3, EMX2, ENAH, ENO2, ENTPD3, EPCIP, ERBB2, ERG, ESAM, EVC, EVC2, EYA2, EZR, F10, F13A1, FAM167B, FAM181B, FAM216B, FAM89A, FANCB, FAT4, FBLN7, FGD5, FGF1, FGF2, FGL2, FGR, FHL5, FKBP5, FLI1, FLT1, FLT3, FMO2, FMOD, FNDC5, FOSL2, FOXC1, FOXC2, FOXD1, FOXD2, FOXO1, FREM3, FRZB, FSTL1, FXYD7, FZD7, GABRA6, GABRD, GABRR2, GAD1, GAD2, GALNT4, GAREM2, GARRE1, GAS1, GATA2, GATA3, GBP1, GBP2, GBP3, GDA, GEM, GFAP, GHRHR, GIMAP6, GIMAP8, GJA1, GJB2, GJD2, GLI2, GLIS3, GMNC, GMPR, GNG12, GOLIM4, GOLT1A, GPNMB, GPR174, GPR4, GPX8, GRAMD2B, GRIK1, GRP, GUCA1C, GZMK, H2BC15, H2BC9, HAPLN1, HAS1, HEG1, HES5, HLA-A, HLA-B, HLA-C, HMCN1, HOATZ, HOXD1, HPGD, HSPB3, HSPB7, HSPB8, HTRA3, HVCN1, ICAM2, ID1, ID3, ID4, IGF1, IGF2, IGFBP5, IL18RAP, IL1R1, IL1R2, IL2RG, IL36R, INHBB, IRAG1, IRAK3, IRF1, IRF7, ISYNA1, ITGA1, ITGA10, ITGA5, ITGA6, ITGB5, ITGB8, ITIH2, ITPKB, ITPR3, ITPRIP, JAML, JPH2, KANK2, KCNF1, KCNJ15, KCNN3, KDR, KIF12, KIF1C, KLF15, KLF2, KLF4, KRT5, LACC1, LATS2, LBX2, LCN10, LEPR, LILRB1, LIMK2, LIMS3, LONRF3, LPA, LPAR1, LPP, LRIG1, LRIT1, LRP10, LRP4, LRRC3, LRRC73, LTBP1, LTBP2, LTC4S, LUM, LY86, LYRM9, LYVE1, LYZL4, MAFF, MAML2, MAP1LC3A, MAP3K20, MAPK4, MARCHF4, MARVELD2, MAS1, MCEMP1, MDGA1, MECOM, MEGF10, MEX3A, MFAP4, MGAM, MGP, MMEL1, MMP14, MMRN1, MMRN2, MPZL2, MRAS, MRGPRF, MS4A8, MSX1, MT1F, MTCL3, MTTP, MTURN, MYBPC1, MYC, MYCT1, MYD88, MYH11, MYL12A, MYO15B, MYOF, MYOG, MYZAP, NACC2, NAGS, NBPF10, NBPF14, NBPF19, NCALD, NECAB2, NEDD1, NEUROD6, NFE2, NFKBIA, NID1, NKX6-1, NMU, NOTCH2, NOTCH4, NPBWR1, NPNT, NQO1, NRN1, NRXN3, NSG2, NWD1, NXPH1, OGFRL1, OGN, OLFM4, OLFML1, OLFML2A, OR2A7, OSBPL11, OSMR, OVOL2, OXGR1, P2RY2, PABPC4L, PAIP2B, PALLD, PAPSS2, PAQR5, PARD3, PARD3B, PAX6, PBXIP1, PCDH18, PCDH8, PCOLCE, PCP4, PCSK1, PCYOX1L, PDGFRL, PDLIM1, PDLIM4, PDLIM5, PDPN, PEAR1, PECAM1, PERP, PGCKA1, PGR, PHEX, PHLDB1, PHYHD1, PIRT, PLA1A, PLCD3, PLCE1, PLEKHH1, PLP2, PLSCR4, PLTP, PLXNB3, PMAIP1, PNMA3, PNOC, PODN, PODXL, POGLUT3, PPEF1, PPIC, PRCP, PRELP, PRG4, PRKD3, PRKX, PRLR, PRMT8, PROK2, PROSER2, PRRX1, PRX, PSD2, PTHLH, PTP4A3, PTTG1IP, PVALB, PXDC1, RAB29, RAMP3, RANBP3L, RASGRF1, RASL12, RASSF8, RASSF9, RBMS2, RBPMS2, RDH10, RELL1, REP15, REST, RFTN2, RFX4, RFX8, RGL2, RGR, RGS8, RHOQ, RHOV, RIIAD1, RIPK4, RIPOR3, RPH3A, RRAD, S100A10, S100A4, S1PR1, S1PR3, S1PR5, SAMD11, SAMD4A, SAPCD1, SASH1, SCARA3, SCG2, SEMA3F, SERPINA5, SERPING1, SERTM1, SEZ6L2, SFRP2, SGMS2, SH2D7, SHD, SHISA3, SIDT1, SIGLEC1, SIX1, SIX2, SLC10A4, SLC16A12, SLC16A9, SLC26A2, SLC2A10, SLC30A1, SLC30A3, SLC32A1, SLC38A2, SLC38A4, SLC39A12, SLC43A3, SLC4A11, SLC52A3, SLC5A3, SLC6A12, SLC6A13, SLC7A11, SLC7A2, SLC9C2, SLCO1A2, SLFN11, SLN, SLPI, SMAD6, SMIM18, SMO, SMTN, SNTB1, SNX31, SNX33, SPARC, SPDEF, SPEF1, SPHK1, SPHKAP, SPON2, SPR, SQOR, SRPX2, SSPN, SST, ST6GAL2, ST6GALNAC3, ST8SIA2, ST8SIA6, STAT3, STEAP3, STOM, STOML3, SUCNR1, SULT1C4, SWAP70, SYCE1, SYCE2, SYDE1, SYNC, SYNM, SYTL4, TAB2, TAC1, TAC3, TAP1, TARBP1, TBL1X, TBX15, TBX18, TBX3, TCEA3, TDRD15, TEAD2, TEAD3, TEAD4, TENT5A, TFAP2C, TFPI2, TGFB1I1, TGFB2, TGFB3, TGFBI, TGFBR2, TGFBR3, TIFA, TIMP3, TINAGL1, TJP2, TLR4, TM4SF1, TM4SF18, TMEM178A, TMEM235, TMEM238L, TMEM47, TMT1A, TMT1B, TNFAIP6, TNFRSF10A, TNFRSF10D, TNFRSF11B, TNFRSF12A, TNFRSF13C, TNFRSF18, TNFRSF1A, TNS3, TP73, TRAPPC2L, TREH, TRIM5, TRIM54, TRIM72, TRIP10, TSLP, TSPAN6, TSPAN8, TTYH1, TUBB1, UBL4B, UNC13D, USP50, UTRN, VCAM1, VCAN, VGF, VIM, VIP, VNN2, VWC2, WDR49, WEE1, WFIKKN2, WLS, WWTR1, YAP1, YES1, YJEFN3, ZBED6, ZBTB42, ZCCHC12, ZFP36L1, ZIC1, ZIC2, ZIC3, ZNF366, ZNF385D, ZNF423, ZNRF3

Column: 41514_2020_52_MOESM3_ESM.xlsx-DTU_FLI-Genes
Caption: and 31 DEGs shared between ROSMAP and MSBB FL (frontal lobe intersection—FLI) (Supplementary Table **2**)  Supplementary table 2
Genes (13): AMPH, CRYAB, DUSP28, ERGIC3, INPP5F, KCNAB1, KLHL35, MDK, NCEH1, PFKP, SCO1, SEPTIN8, SNX10

Column: 41514_2020_52_MOESM3_ESM.xlsx-DTU_TLI-Genes
Caption: and 31 DEGs shared between ROSMAP and MSBB FL (frontal lobe intersection—FLI) (Supplementary Table **2**)  Supplementary table 2
Genes (430): A2M, AACS, ABHD14B, ABLIM1, ABLIM3, ABR, ACBD5, ACOT2, ADAM17, ADAMTS1, ADAMTS9, ADCK1, ADCY6, ADCYAP1R1, AFAP1, AFTPH, AGRN, AGTPBP1, AIFM1, ANGPT2, APOL1, APP, AQP1, ARAF, ARFIP2, ARGLU1, ARHGAP39, ARHGAP9, ARHGEF17, ARHGEF3, ARL2BP, ARNT2, ARPP19, ASNS, ATF2, ATOH8, ATP1A2, ATP5F1A, ATP5F1C, ATP6V1H, ATP8A1, ATP9A, ATPAF1, BCL6, C15orf61, C1QTNF3, C1S, CADPS2, CALB1, CALD1, CAMLG, CAMTA1, CAPS, CAT, CCDC50, CCK, CCT2, CCT3, CCT7, CCT8, CD163, CD164, CD46, CD59, CDH8, CDIP1, CDKN1A, CELSR2, CEP290, CFAP90, CFH, CHMP1A, CHST15, CHTF8, CIAPIN1, CLPB, CLVS1, CNKSR3, CNN3, COL18A1, COL1A2, COLEC12, COQ9, CRYGS, CRYZ, CSNK2B, CYP26B1, DACT3, DAGLB, DBNDD2, DCLK1, DCTN2, DDB1, DDX24, DDX25, DDX39B, DENND4C, DHRS13, DIP2C, DKK3, DLG3, DNAJB6, DOK1, DPM2, DRAM1, DTNBP1, DYRK1A, EDIL3, EGFL7, EIF4A3, ELAC2, ELMO1, EML4, EOLA1, ERGIC3, ERI3, ETS1, EZR, FA2H, FAM169A, FAM216A, FAN1, FAT1, FBXO21, FBXO31, FGF1, FHL1, FHL2, FLAD1, FLI1, FMNL2, FOXJ3, FRMPD2, FSCN1, GABPA, GABRA1, GALE, GALNT15, GANAB, GATB, GBA1, GBA2, GGCX, GIMAP4, GLOD4, GLUL, GMNN, GNB1L, GNS, GPI, GPN1, GPT2, GSS, GSTA4, GSTM3, GSTM5, GSTZ1, GYG1, HAUS1, HDAC2, HEBP2, HERC3, HEXB, HOPX, HVCN1, HYAL2, IDH1, IFIT2, IFNGR1, IFT27, IGFBP3, IGFBP7, INKA2, INPP5F, INSIG1, INTS6L, IQCJ-SCHIP1, IRF9, ITGB2, ITGB5, ITSN1, JTB, KCNA2, KCNIP3, KEAP1, KIAA0319, KIAA1586, KIAA1671, LAMP2, LAMTOR3, LANCL1, LIG4, LIPA, LOC102724023, LPCAT1, LRIG1, LRP12, LTBR, LZTR1, MACO1, MACROH2A1, MAGT1, MAP3K7, MAPRE2, MATCAP2, MATR3, MBNL2, MCL1, MED22, MEF2D, MEGF10, MFSD1, MOB4, MORC3, MPP2, MRO, MRPS23, MRPS34, MRTFB, MTA2, MXI1, MYL12B, MYO10, MYO1B, MYOM1, NADK, NCAM2, NCOA4, NDUFB5, NEK1, NEO1, NF1, NIT2, NKIRAS1, NME2, NR2E1, NRCAM, NSG1, NTRK2, NUDCD1, NUPR1, OAT, OLFM2, OPALIN, ORMDL2, OSBPL6, OSBPL8, OXA1L, PABIR2, PACC1, PAQR4, PARL, PCCB, PCDHGC3, PCGF5, PDCD6, PEX19, PFKFB3, PFKP, PGK1, PGM5, PHACTR3, PHF14, PHLDA3, PIEZO2, PITHD1, PKM, PLEKHA4, PLP1, PLS3, PLSCR4, PNPLA4, PPFIA1, PPP1CA, PPP1R16B, PPP1R1B, PPP1R9A, PPP3CC, PPP5C, PRDM16, PRKCQ, PRRC2A, PSD3, PSMC4, PSMD1, PSMD6, PTPRB, PTPRF, PTTG1IP, PUM2, QNG1, RAB5B, RAD23B, RAPGEF4, RAPGEF5, RASGEF1A, RELN, RFC1, RFK, RGR, RGS1, RGS20, RHPN2, RNF157, RNF166, RNF185, RNF19B, RPL15, RPN2, RPS17, RPS6KA1, RRAGD, RRM1, RSRP1, RTN4, S1PR5, SCARB2, SCN4B, SCOC, SCRIB, SCYL1, SDHB, SEC11C, SEC23B, SELENON, SELENOT, SERPINF1, SERPINH1, SFRP1, SH3BP5L, SHC4, SHROOM4, SIPA1, SKP2, SLC15A4, SLC25A25, SLC25A3, SLC25A46, SLC35A1, SLC35G2, SLC41A1, SLC6A12, SLC7A5, SLC7A8, SLC9A6, SLC9A9, SMAP1, SMOX, SNAP91, SNRPD3, SNW1, SNX5, SOX9, SPTBN1, SPX, SQOR, SREK1, STAT4, STON2, STRIP1, STXBP1, STYX, SULT1C4, SUMO3, SUSD4, SYNM, SYTL4, TAB2, TBC1D2, TBCD, TGM2, THSD1, TLCD1, TM4SF18, TMCC3, TMED3, TMEM109, TMEM126B, TMEM14C, TMEM170A, TMEM87B, TNFRSF1A, TOM1, TPRG1L, TRAP1, TRAPPC2L, TRIM4, TTC14, TTC8, TTYH3, TUBA1C, TVP23C, TWF1, UBA3, UBE2A, UBE2S, UCK1, UCK2, UFD1, UNC13B, UROS, USP16, USP38, USP5, UTP4, UTRN, VAC14, VAV2, VCP, VOPP1, VPS37A, VWA5A, VXN, WAPL, WASF3, WDR25, WDR53, WDR86, WWTR1, YIPF1, YIPF4, ZBTB18, ZDHHC4, ZFP36L1, ZFYVE21, ZNF12, ZNF274, ZNF275, ZNF33B, ZNF589

Column: 41514_2020_52_MOESM11_ESM.xlsx-supplementary_table_10-locus
Caption: 176 genes located within the 45 loci associated with the AD risk (Supplementary Table **10**)  Supplementary table 10
Genes (36): ABCA7, ABI3, ACE, ADAM10, ADAMTS1, ADAMTS4, AKAP9, ALPK2, APH1B, APOE, BIN1, CASS4, CD2AP, CD33, CLU, CNTNAP2, CR1, ECHDC3, EPHA1, FERMT2, FRMD4A, HS3ST1, INPP5D, IQCK, KAT8, MAPT, OARD1, PICALM, PLCG2, PTK2B, SORL1, SPPL2A, TM2D3, TREM2, TSPOAP1, ZNF655

Column: 41514_2020_52_MOESM11_ESM.xlsx-supplementary_table_10-gene
Caption: 176 genes located within the 45 loci associated with the AD risk (Supplementary Table **10**)  Supplementary table 10
Genes (159): ABCA7, ABI3, ACE, ACP2, ACTL6B, ADAM10, ADAMTS1, ADAMTS4, ADGRF4, AGBL2, AGFG2, AKAP9, ALPK2, AP4M1, APH1B, APOE, APP, APPL1, AZGP1, B4GALT3, BCKDK, BIN1, C1QTNF4, CASP2, CASS4, CCDC83, CD2AP, CD33, CELF1, CHRNA2, CLCN1, CLU, CNPY4, CNTNAP2, COPS6, CR1, CSTF1, CYB561, CYP3A43, DDB2, ECHDC3, EPHA1, EPHX2, ERO1A, FAM131B, FAM180B, FAM209A, FAM209B, FBXO24, FBXO46, FERMT2, FNBP4, FRMD4A, GAL3ST4, GCNT7, GIGYF1, GJC3, GNB2, GNPNAT1, GPC2, GPR137C, HBEGF, HESX1, HLA-DQA1, HLA-DQA2, HLA-DQB1, HLA-DRA, HLA-DRB1, HLA-DRB5, HS3ST1, IL17RD, INPP5D, IQCK, KAT8, KBTBD4, KNOP1, LAMTOR4, LRCH4, MADD, MAF, MAPT, MBLAC1, MCM7, MEIOSIN, MEPCE, MOSPD3, MS4A2, MS4A3, MS4A4A, MS4A4E, MS4A6A, MS4A6E, MS4A7, MTCH2, MYBPC3, NDUFS3, NEU2, NGEF, NR1H3, NUP160, NYAP1, OARD1, OOSP2, OR2AE1, PACSIN3, PCOLCE, PFDN1, PICALM, PILRA, PILRB, PLCG2, PPOX, PPP1R35, PSEN1, PSEN2, PSMC3, PSMC6, PTK2B, PTPMT1, PVRIG, RABEP1, RAPSN, RIN3, RTF2, SAP25, SCARA3, SCIMP, SLC24A4, SLC39A13, SORL1, SPACDR, SPDYE3, SPI1, SPPL2A, STAG3, STMN4, STYX, TAF6, TANC2, TAS2R41, TAS2R60, TFR2, TM2D3, TRAPPC14, TREM2, TREML2, TRIM35, TRIM4, TSC22D4, TSPOAP1, USP6NL, VPS35L, WWOX, ZCWPW1, ZKSCAN1, ZNF3, ZNF655, ZSCAN21, ZYX

Column: 41514_2020_52_MOESM12_ESM.xlsx-supplementary_table_11-gene
Caption: PSEN2, and APP—in individual cell types of the adult human brain. We found that **11**  Supplementary table 11
Genes (114): ABCA7, ABI3, ACP2, ACTL6B, ADAM10, ADAMTS1, ADAMTS4, AGFG2, AKAP9, AP4M1, APH1B, APOE, APP, APPL1, AZGP1, B4GALT3, BCKDK, BIN1, C1QTNF4, CASP2, CASS4, CD2AP, CELF1, CHRNA2, CLU, CNPY4, CNTNAP2, COPS6, CSTF1, CYB561, DDB2, EPHA1, EPHX2, FAM131B, FERMT2, FNBP4, FRMD4A, GAL3ST4, GIGYF1, GNB2, GNPNAT1, GPR137C, HBEGF, HLA-DQA1, HLA-DQB1, HLA-DRA, HLA-DRB1, HLA-DRB5, HS3ST1, IL17RD, INPP5D, IQCK, KAT8, KNOP1, LAMTOR4, LRCH4, MADD, MAF, MAPT, MCM7, MOSPD3, MS4A6A, MS4A7, MTCH2, NDUFS3, NGEF, NR1H3, NUP160, OARD1, PCOLCE, PFDN1, PICALM, PILRA, PLCG2, PPOX, PPP1R35, PSEN1, PSEN2, PSMC3, PSMC6, PTK2B, PTPMT1, PVRIG, RABEP1, RIN3, RTF2, SAP25, SCARA3, SLC24A4, SLC39A13, SORL1, SPACDR, SPDYE3, SPI1, SPPL2A, STAG3, STMN4, STYX, TAF6, TANC2, TFR2, TM2D3, TRAPPC14, TREM2, TRIM4, TSC22D4, USP6NL, VPS35L, WWOX, ZCWPW1, ZKSCAN1, ZNF3, ZNF655, ZYX

Column: 41514_2020_52_MOESM8_ESM.xlsx-supplementary_table_7-GENE_NAME
Caption: brain to identify cell types expressing the genes altered in our DEG/gDTU analysis (Fig. **7**)  Supplementary table 7
Genes (604): A2M, A2ML1, AACS, ABCA1, ABCA2, ABHD14B, ABLIM1, ABR, ACBD5, ADAM17, ADAM33, ADAMTS1, ADAMTS9, ADCK1, ADCY6, ADCYAP1R1, ADGRF5, ADGRL4, AEBP1, AFAP1, AFAP1L1, AFTPH, AGTPBP1, AHNAK, AIF1, AIF1L, AIFM1, AMOT, ANGPT2, ANO2, ANO6, ANXA1, ANXA2, ANXA3, APOLD1, APP, AQP4, ARGLU1, ARHGAP31, ARHGAP9, ARHGEF17, ARHGEF26, ARHGEF3, ARHGEF6, ARL2BP, ARNT2, ARPP19, ASNS, ATF2, ATP1A2, ATP6V1H, ATP8A1, ATP9A, B2M, B4GALT1, BCL6, BEX5, BMERB1, BTK, C1QTNF3, C1S, C2orf80, C3, C6orf136, C7, CA2, CADPS2, CALB1, CALD1, CALY, CAMLG, CAMTA1, CAPN2, CARD6, CASP7, CAT, CCDC50, CCK, CCT2, CCT3, CCT7, CCT8, CD109, CD164, CD34, CD46, CD58, CD59, CDC14A, CDC42EP4, CDH23, CDH8, CDKN1C, CDKN2B, CELSR2, CEP290, CFH, CGNL1, CHADL, CHDH, CHST15, CLIC1, CNKSR3, CNN3, COL18A1, COL1A2, COL25A1, COL6A2, COL6A3, COLEC12, COQ9, CORO6, CRH, CRYGS, CSF1, CSNK2B, CSRP1, CYBRD1, CYP1B1, CYYR1, DAAM2, DAGLB, DBNDD2, DCLK1, DCN, DCTN2, DDAH2, DDB1, DDR1, DDR2, DDX24, DDX25, DENND4C, DIP2C, DKK3, DLX1, DNAJB6, DOK1, DPYSL3, DRAM1, DTNA, DUSP1, DYRK1A, ECM2, EDA2R, EDIL3, EGFL7, EGFR, ELAC2, ELF1, ELMO1, EMCN, EML4, EMP1, EMP3, EMX2, ENAH, ENO2, ENTPD3, ERG, ERGIC3, ERI3, ESAM, ETS1, EVC, EZR, F13A1, FA2H, FAM169A, FAM216A, FAN1, FAT1, FBXO21, FGD5, FGF1, FGF2, FGL2, FHL1, FKBP5, FLI1, FLT1, FMNL2, FMO2, FOXC1, FOXJ3, FOXO1, FSCN1, FSTL1, FXYD7, GABRA1, GABRD, GAD1, GAD2, GALNT15, GANAB, GARRE1, GBA2, GBP2, GDA, GFAP, GGCX, GIMAP4, GIMAP6, GIMAP8, GJA1, GLI2, GLIS3, GLOD4, GLUL, GMNN, GNS, GOLIM4, GPI, GPT2, GRIK1, GSS, GSTA4, GSTM3, GSTM5, GYG1, HAPLN1, HDAC2, HEBP2, HEG1, HERC3, HES5, HEXB, HOPX, HPGD, HSPB8, HYAL2, ICAM2, ID1, ID3, ID4, IDH1, IFIT2, IFNGR1, IGF1, IGFBP7, INPP5F, INSIG1, IRAG1, IRAK3, IRF9, ISYNA1, ITGA1, ITGA10, ITGA6, ITGB2, ITGB5, ITGB8, ITIH2, ITPKB, ITPR3, ITSN1, JTB, KANK2, KCNA2, KCNN3, KIAA0319, KIAA1586, KIAA1671, KLF2, LACC1, LAMP2, LAMTOR3, LANCL1, LATS2, LEPR, LIG4, LILRB1, LIPA, LPAR1, LPCAT1, LPP, LRIG1, LRP12, LRP4, LTC4S, LY86, LYRM9, LYVE1, LZTR1, MACROH2A1, MAFF, MAGT1, MAML2, MAP1LC3A, MAP3K7, MAPK4, MAPRE2, MATCAP2, MATR3, MBNL2, MCL1, MECOM, MED22, MEF2D, MEGF10, MFSD1, MMRN2, MORC3, MPP2, MRAS, MRO, MT1F, MTCL3, MTURN, MXI1, MYBPC1, MYCT1, MYL12A, MYL12B, MYO10, MYO15B, MYO1B, MYOF, MYOM1, NACC2, NBPF19, NCALD, NCAM2, NCOA4, NDUFB5, NECAB2, NEDD1, NEK1, NEO1, NEUROD6, NF1, NFKBIA, NIT2, NKIRAS1, NOTCH2, NOTCH4, NR2E1, NRCAM, NRXN3, NSG1, NTRK2, NUDCD1, NWD1, NXPH1, OAT, OGFRL1, OLFM2, OLFML2A, OPALIN, OSBPL11, OSBPL6, OSBPL8, OSMR, OXA1L, PABIR2, PACC1, PALLD, PAPSS2, PAQR4, PARD3, PARD3B, PAX6, PBXIP1, PCDH18, PCDH8, PCGF5, PCOLCE, PCP4, PCSK1, PDCD6, PDLIM4, PDLIM5, PEAR1, PECAM1, PERP, PFKFB3, PFKP, PGCKA1, PGK1, PGM5, PGR, PHACTR3, PHF14, PHLDB1, PHYHD1, PIEZO2, PITHD1, PKM, PLCE1, PLEKHH1, PLP1, PLS3, PLSCR4, PLTP, PLXNB3, PNMA3, PNOC, PODXL, POGLUT3, PPFIA1, PPP1R16B, PPP1R1B, PPP1R9A, PPP3CC, PRCP, PRDM16, PRELP, PRKD3, PRKX, PSD2, PSD3, PSMC4, PSMD1, PSMD6, PTHLH, PTP4A3, PTPRB, PTPRF, PTTG1IP, PUM2, RAB29, RAB5B, RAD23B, RANBP3L, RAPGEF4, RAPGEF5, RASGRF1, RASSF8, RBMS2, RBPMS2, RELN, REST, RFC1, RFTN2, RFX4, RGL2, RGR, RGS1, RGS20, RHOQ, RNF157, RNF166, RNF19B, RPH3A, RPL15, RPN2, RPS17, RPS6KA1, RSRP1, RTN4, S100A10, S100A4, S1PR1, S1PR5, SAMD4A, SASH1, SCARA3, SCARB2, SCG2, SCOC, SCRIB, SDHB, SEC11C, SEC23B, SEMA3F, SERPINF1, SERPING1, SERPINH1, SEZ6L2, SFRP1, SGMS2, SHC4, SHROOM4, SIDT1, SIPA1, SKP2, SLC10A4, SLC15A4, SLC16A12, SLC16A9, SLC25A3, SLC25A46, SLC30A3, SLC35A1, SLC35G2, SLC38A2, SLC39A12, SLC41A1, SLC43A3, SLC5A3, SLC6A12, SLC6A13, SLC7A11, SLC7A5, SLC7A8, SLC9A6, SLC9A9, SLCO1A2, SLFN11, SMAP1, SMO, SMOX, SMTN, SNAP91, SNRPD3, SNW1, SNX5, SOX9, SPARC, SPHKAP, SPTBN1, SREK1, SSPN, SST, ST6GAL2, ST6GALNAC3, ST8SIA6, STAT3, STAT4, STOM, STON2, STRIP1, STXBP1, SULT1C4, SUMO3, SUSD4, SWAP70, SYCE1, SYNM, SYTL4, TAB2, TAC1, TAC3, TARBP1, TBC1D2, TBCD, TBL1X, TBX18, TBX3, TGFBR2, TGFBR3, TGM2, THSD1, TIMP3, TJP2, TLR4, TM4SF1, TM4SF18, TMCC3, TMEM126B, TMEM14C, TMEM170A, TMEM178A, TMEM235, TMEM47, TMEM87B, TMT1A, TNFRSF10D, TNFRSF1A, TNS3, TOM1, TRAP1, TRIM4, TRIM5, TRIP10, TTC14, TTC8, TTYH1, TWF1, UBA3, UBE2A, UCK1, UNC13B, UROS, USP16, UTRN, VCAN, VCP, VGF, VIM, VIP, VPS37A, VWA5A, VWC2, WASF3, WDR86, WEE1, WLS, WWTR1, YAP1, YIPF1, YIPF4, ZBED6, ZBTB18, ZFP36L1, ZFYVE21, ZIC2, ZIC3, ZNF12, ZNF274, ZNF33B, ZNF366, ZNF385D, ZNRF3
